Source: Rummagene, which extracts columns of genes from supplementary tables. Genes are given as human symbols even where the study used another organism, and not in the table's order.

Genes (5): EXOSC9, EXOSC8, EXOSC2, EXOSC10, EXOSC6
Column: main.nxml--Attribute
Caption: with factors of transmission already known and registered by the World Health Organization (WHO). **Table 1**  Attributes of agentsp1p2p3p4p5p6p7p8p9p10p11p12

Paper: PMC10199305
